Gene lists read by software from the paper's tables and supplementary files (Rummagene). Names were converted to human gene symbols, whatever the organism studied; row order is not kept.

Genes (1382): AASDHPPT, ABHD14A, ABHD8, ABLIM1, ABLIM2, ABTB1, ACAA1, ACAP3, ACAT1, ACAT2, ACBD7, ACLY, ACOT8, ACSBG1, ACSL3, ACSL6, ACSS1, ACTL6B, ACTN1, ACTN4, ACTR10, ACTR3, ACTR3B, ACYP2, ADAM11, ADAM23, ADAR, ADCY1, ADCY2, ADGRB1, ADGRG1, ADGRL1, ADH5, ADISSP, ADORA1, ADRM1, AFMID, AGPAT3, AGT, AHCY, AIFM3, AIP, AK1, AKAP11, AKAP12, AKAP6, AKIRIN1, AKIRIN2, AKR1A1, AKT1, AKTIP, ALCAM, ALDH1A1, ALDH4A1, ALDH5A1, ALDH6A1, ALDH9A1, ALKBH5, AMD1, AMFR, AMPD2, AMPH, ANAPC11, ANAPC13, ANAPC15, ANAPC5, ANKRD13D, ANKRD40, ANKRD46, ANKS1B, ANP32A, ANTXR1, ANXA11, ANXA5, ANXA7, AP1B1, AP1M1, AP1S2, AP2A2, AP3B2, AP3D1, AP3M2, APBA1, APC, APC2, APCDD1, APEH, APEX1, APH1A, API5, APOL2, APOO, APRT, ARCN1, ARFGAP1, ARFGAP2, ARHGAP21, ARHGAP23, ARHGAP35, ARHGAP44, ARHGEF12, ARHGEF2, ARHGEF7, ARL1, ARL2BP, ARL4C, ARMCX3, ARPC5, ARRB1, ARRB2, ASAH1, ASNS, ASPH, ASPHD1, ASRGL1, ASTN2, ATG13, ATG9A, ATMIN, ATOX1, ATP1B3, ATP2B4, ATP2C1, ATP5IF1, ATP6V0E1, ATP6V1G1, ATP8A1, ATRN, ATXN2L, AUP1, B3GAT3, B4GALNT4, B4GALT2, BACE1, BAIAP3, BBS2, BCAS1, BCAS2, BCL2L1, BCL7B, BCR, BECN1, BEND6, BHLHE40, BLTP2, BORCS7, BRD7, BRI3, BRINP2, BRSK2, BSDC1, BSN, BTBD1, BTBD10, BTBD3, BTBD6, BTBD8, BUD31, BZW1, C11orf58, C11orf68, C11orf87, C12orf76, C1QBP, C1QTNF4, C2CD2L, C2orf80, C6orf62, C9orf78, CA10, CA2, CAB39, CACNG3, CACNG8, CACYBP, CADM2, CADPS, CALCOCO1, CAMK1, CAMK2N2, CAMLG, CAPN1, CAPN3, CAPZA2, CARS1, CASC3, CASKIN1, CAST, CBLN2, CBX3, CCAR2, CCDC136, CCDC184, CCDC3, CCDC47, CCND3, CCNY, CCT4, CCT5, CCT6A, CD320, CD47, CD59, CD9, CDC123, CDC34, CDC42BPB, CDC42EP4, CDC42SE2, CDH13, CDK14, CDK18, CDK5, CDKN1B, CDV3, CELF2, CELF3, CELSR2, CENPB, CEP15, CEP170B, CERCAM, CERK, CERS2, CERS4, CETN2, CFAP20, CFDP1, CFL2, CGREF1, CHCHD6, CHD3, CHD5, CHMP1A, CHMP3, CHMP5, CHRM1, CHST1, CIAO1, CIAPIN1, CISD1, CIZ1, CKAP5, CKMT1A, CKMT1B, CLCN4, CLDN11, CLEC2L, CLNS1A, CLPTM1L, CMC2, CMIP, CNDP1, CNDP2, CNIH1, CNKSR2, CNOT7, CNPY2, CNTN1, CNTN2, CNTNAP2, COA1, COBL, COMMD7, COMT, COPA, COPG1, COPS3, COPS4, COPS5, COPZ1, CORO1A, COTL1, COX11, COX14, CPNE5, CPNE6, CRACDL, CRBN, CREB3, CREBL2, CREG1, CREG2, CRELD1, CRY2, CRYL1, CSNK1A1, CSNK1D, CSNK1E, CSNK1G2, CSNK2A1, CSTPP1, CTDNEP1, CTIF, CTSH, CTSL, CTSZ, CTTN, CUL1, CWC15, CXXC5, CYB561, CYB5R3, CYBC1, CYCS, CYP51A1, CYSTM1, CZIB, DAAM2, DAB2IP, DAPK3, DBN1, DBNL, DBP, DCAF11, DCTD, DCTN6, DCTPP1, DDHD2, DDOST, DDRGK1, DDT, DDX17, DDX3X, DDX41, DDX42, DEF8, DEGS1, DEMA1, DENND1A, DENND5A, DESI1, DEXI, DGCR2, DGCR6L, DGKB, DGUOK, DHPS, DHRS7, DHX30, DIPK1A, DLD, DLG2, DLGAP3, DNAJA2, DNAJB1, DNAJC12, DNM1L, DNM3, DOCK3, DPP7, DPYSL3, DTD1, DTNB, DUSP1, DUSP26, DUSP8, DVL1, DYNC1I2, DYNLT3, ECH1, ECSIT, EDIL3, EEF1D, EEIG1, EFR3A, EGFL7, EGLN2, EHBP1, EI24, EIF1AX, EIF2AK1, EIF2S3, EIF3A, EIF3D, EIF3J, EIF3M, EIF4B, EIF4G1, EIF4G3, EIF6, EIPR1, ELAVL2, ELAVL3, ELAVL4, ELMO2, ELMOD1, ELOF1, ELOVL1, ELOVL5, ELP5, EMC2, EMC3, EMC7, EML2, EPAS1, EPB41L2, EPHA4, EPHX1, ERAL1, ERCC1, ERLEC1, ERP29, ESD, ETFA, ETNPPL, ETS2, EVI5L, EWSR1, EXOC3, EXOC7, EZR, F3, FAAP20, FABP5, FADS1, FADS2, FAM168A, FAM171A1, FAM171B, FAM234B, FAM241B, FAM50A, FASN, FASTK, FBXL19, FBXL5, FBXO11, FBXO34, FBXO41, FBXO7, FBXO9, FBXW11, FBXW4, FBXW5, FDPS, FDX2, FEZ2, FGF1, FH, FKBP1B, FKBP4, FMNL2, FN3K, FN3KRP, FNTA, FRG1, FRMPD2, FSD1, FTO, FUNDC1, FUS, FXR2, FYN, FYRD1, G6PC3, GABRA5, GABRB2, GABRB3, GAD2, GADD45GIP1, GALNT11, GANAB, GAS6, GBA1, GBA2, GCSH, GDA, GDAP1, GDE1, GET1, GGT7, GJB6, GLOD4, GLRB, GLRX5, GLYR1, GMFB, GMPR2, GNA11, GNAI1, GNAQ, GNAZ, GNB5, GNG2, GNG7, GOLGA7, GOLM2, GOSR2, GPAA1, GPC1, GPR137, GPR37L1, GPRASP2, GPS1, GPS2, GPX3, GRIA1, GRIA3, GRIPAP1, GRM3, GSTA4, GSTK1, GSTM3, GSTT1, GTF2F1, GTF3A, HADHA, HAPLN4, HARS1, HDAC11, HDAC5, HDDC2, HDHD2, HEPACAM, HERPUD1, HGS, HHATL, HIKESHI, HINT3, HLA-DRB1, HLF, HM13, HMCES, HMGA1, HMGCR, HMGN1, HMGN3, HNRNPA0, HNRNPA3, HNRNPD, HNRNPH1, HNRNPH2, HNRNPH3, HNRNPM, HNRNPR, HNRNPU, HNRNPUL1, HP1BP3, HPF1, HPS1, HRAS, HSD11B1L, HSD17B12, HSD17B4, HSPA2, HSPA4, HSPBP1, HTATSF1, HYOU1, IAH1, IARS2, ICA1L, ICAM5, IDH2, IDH3G, IFI27, IFNGR2, IGBP1, IGSF21, IK, IL17D, ILF2, ILF3, ILK, IMMT, IMP4, INSIG1, INSYN1, INTS11, IP6K1, IP6K2, IPO5, IPO7, IQSEC2, ISCA1, IST1, ITM2A, ITPKA, ITPR1, JAKMIP1, JMJD8, JOSD1, JPT1, JTB, KARS1, KATNB1, KBTBD11, KCNC2, KCNF1, KCNH3, KCNIP3, KCNJ10, KCNK1, KCNMA1, KCNN1, KCNS1, KCTD1, KCTD13, KCTD17, KCTD2, KDELR1, KEAP1, KHDRBS1, KHDRBS3, KIAA0319L, KIAA0930, KIDINS220, KIF21A, KIF3B, KIF5B, KIFBP, KLF13, KLHDC2, KLHL2, KLHL7, KLK6, KNDC1, KPNA2, KPNB1, KRT222, KRTCAP2, KTN1, KXD1, LAMP5, LAMTOR2, LAPTM4A, LAPTM4B, LARGE1, LARP1, LASP1, LCMT1, LDB1, LDB2, LGMN, LHPP, LIMCH1, LMBRD1, LMTK1, LONP1, LRIG1, LRP1, LRP11, LRP3, LRPPRC, LRRC20, LRRC4, LRRC47, LRRC8A, LSAMP, LSM14B, LSM3, LSM4, LSM7, LYRM9, M6PR, MADD, MAEA, MAF1, MAGEE1, MANBAL, MAOB, MAP1LC3B2, MAP4K4, MAP6D1, MAP7D2, MAPK11, MAPK4, MAPKAP1, MARCHF6, MARCKS, MARF1, MAST3, MAT2A, MAT2B, MATK, MBD2, MBD3, MBNL2, MBOAT7, MCF2L, MCF2L2, MCFD2, MCRS1, ME3, MEAF6, MED29, MEF2D, MEGF8, MEIS3, METRN, METTL9, MFF, MFGE8, MFSD6, MGAT3, MGAT5B, MGRN1, MGST1, MICOS10-NBL1, MICOS13, MICU1, MID1IP1, MINK1, MKKS, MKRN1, MLLT1, MLLT6, MLST8, MMD, MOBP, MPC1, MPC2, MPHOSPH8, MPI, MPP1, MPPED1, MPRIP, MPV17, MRAS, MRPL12, MRPL16, MRPL18, MRPL21, MRPL23, MRPL24, MRPL27, MRPL32, MRPL35, MRPL37, MRPL38, MRPL43, MRPL47, MRPL54, MRPL55, MRPL9, MRPS11, MRPS15, MRPS26, MRPS28, MRPS33, MRPS6, MRPS7, MSL1, MSMO1, MTCH2, MTFR1L, MTPN, MTX2, MYDGF, MYG1, MYH10, MYLK, MYRF, MYT1L, NAA20, NABP2, NAT14, NAXD, NBR1, NCBP2, NCEH1, NCK2, NCKIPSD, NCOA4, NDEL1, NDFIP2, NDUFA2, NDUFA7, NDUFA9, NDUFAF3, NDUFB11, NDUFC2, NDUFS1, NEBL, NECAB1, NECAB3, NEDD8-MDP1, NEGR1, NELFB, NELFCD, NETO1, NEURL1, NEUROD6, NF1, NFIX, NFU1, NHERF1, NHERF2, NIPAL3, NIPSNAP2, NISCH, NKIRAS1, NLGN2, NLK, NME1-NME2, NME7, NMT1, NNT, NOL7, NOLC1, NOMO1, NOMO3, NONO, NOP56, NPC2, NPEPPS, NPM2, NPTX2, NQO2, NR1D1, NR1H2, NRBP1, NRDC, NRIP3, NRXN3, NSA2, NSFL1C, NSG1, NT5C3B, NTM, NTPCR, NUAK1, NUDT14, NUDT16L1, NUDT21, NUDT3, NUTF2, NYAP1, OCIAD2, OGA, OGDH, OGDHL, OLA1, OLIG1, OPA1, OPALIN, OPCML, ORMDL3, OS9, OSTF1, OTUD4, OTUD5, OXA1L, P2RY12, P4HTM, PA2G4, PACS2, PADI2, PAF1, PAFAH1B2, PAIP1, PAM, PAPSS1, PAQR8, PARM1, PARP1, PARP6, PBXIP1, PC, PCBD1, PCBP4, PCCB, PCP4L1, PCSK1, PDAP1, PDCD5, PDE1B, PDE6D, PDHA1, PDIA3, PDK2, PDLIM5, PDP1, PDXK, PDZD11, PEF1, PEG10, PEG3, PELI3, PEPD, PEX11B, PEX19, PEX5, PFKL, PGAM5, PGBD5, PGD, PGM1, PGM2L1, PHB1, PHGDH, PHLDA3, PHPT1, PICALM, PIH1D1, PIK3R2, PIP4K2A, PIP4K2C, PIP4P1, PITPNB, PITPNM1, PITPNM3, PITRM1, PKD1, PKIA, PKP4, PLAAT3, PLCB1, PLEKHJ1, PLEKHO1, PLK2, PLPP3, PLPPR2, PLPPR4, PLTP, PMM1, PMVK, PNKD, PNMA3, PODXL2, POLDIP2, POLE4, POLR2C, POLR2G, POLR2L, POLR3H, POLR3K, POMGNT1, POMP, PPARD, PPFIA2, PPFIA3, PPFIA4, PPIF, PPM1B, PPM1G, PPP1CA, PPP1CB, PPP1CC, PPP1R1A, PPP1R37, PPP1R3F, PPP2R5D, PPP5C, PPP6R1, PPP6R2, PQBP1, PRCC, PRCP, PRELID1, PREX1, PRKAR2B, PRKCA, PRKCE, PRKCG, PRKCSH, PRMT1, PRMT2, PRPF6, PRPF8, PRPS1, PRRC2B, PRSS3, PRXL2B, PSD2, PSD3, PSMA1, PSMA2, PSMA3, PSMB9, PSMC4, PSMC6, PSMD1, PSMD10, PSMD13, PSMD14, PSMD3, PSMD6, PSMD7, PSME1, PSME2, PSME3, PSME3IP1, PSMG2, PSMG3, PTDSS1, PTGES2, PTK2, PTPN5, PTPRS, PTPRZ1, PTTG1IP, PUM2, PVALB, PYCR2, QKI, R3HDM1, R3HDM2, RAB10, RAB11A, RAB11FIP3, RAB11FIP4, RAB11FIP5, RAB12, RAB14, RAB24, RAB26, RAB3GAP1, RAB40C, RAB4A, RAB4B, RAB5A, RABEP1, RAD23B, RALBP1, RAMP1, RANBP1, RANBP9, RAP1GAP2, RAP1GDS1, RAP2A, RAPGEF5, RAPGEFL1, RASGRF1, RB1CC1, RBBP7, RBFOX2, RBMX, RBP4, RCAN1, RCN2, REEP1, REX1BD, RGCC, RGMA, RGS7, RGS7BP, RHOBTB2, RHOC, RIC8A, RIDA, RIMS1, RIMS2, RIMS4, RIPOR1, RMDN3, RND1, RNF10, RNF130, RNF141, RNH1, RPL27A, RPL36A-HNRNPH2, RPL7L1, RPN1, RPRD1A, RSL24D1, RTCB, RTN4R, RTRAF, RUSC2, RUSF1, RUVBL2, RWDD1, SAFB, SAMD12, SARNP, SATB1, SBF1, SCAF1, SCARA3, SCCPDH, SCHIP1, SCN2A, SCN2B, SCP2, SCRT1, SCYL1, SDC4, SDF4, SDHC, SDHD, SEC14L2, SEC61B, SEC61G, SEC62, SECISBP2L, SELENOF, SELENOK, SELENOP, SELENOT, SEPTIN11, SEPTIN9, SERF1A, SERGEF, SEZ6L, SF1, SF3B1, SF3B6, SFPQ, SGSM3, SGTA, SGTB, SH3BGRL, SH3BP5, SH3GL3, SHANK1, SHANK3, SHC3, SHISA5, SHISAL1, SHTN1, SIVA1, SLAIN1, SLBP, SLC11A2, SLC1A4, SLC24A2, SLC25A11, SLC25A12, SLC25A18, SLC25A4, SLC2A1, SLC30A3, SLC30A9, SLC39A10, SLC41A3, SLC48A1, SLC4A10, SLC60A1, SLC66A2, SLC6A8, SLC8A2, SLC9A6, SLU7, SMARCA2, SMARCA4, SMARCB1, SMDT1, SMG5, SMIM29, SMIM43, SMIM7, SMYD2, SNAP47, SNAPC5, SNF8, SNRNP70, SNRPB, SNRPC, SNX5, SORBS1, SORL1, SOWAHA, SOX2, SPAG9, SPG7, SPOCK3, SPTBN4, SRCIN1, SRM, SRP68, SRPRA, SRRM2, SRSF3, SRSF9, SS18L2, SSBP1, SSBP4, SSR4, SSRP1, ST3GAL5, STAC2, STAT1, STAU1, STAU2, STK32C, STK39, STOML1, STOML2, STRN4, STUM, STX12, SUCLG1, SUGP2, SUMF2, SUN2, SUPT4H1, SUPT5H, SV2B, SYBU, SYNCRIP, SYNJ1, SYNPR, SYT7, TACC1, TADA3, TAF15, TAF6, TAF7, TAFA5, TALDO1, TAX1BP1, TBC1D17, TBC1D9B, TCAF1, TCEA2, TCEAL1, TCEAL6, TCEAL8, TEF, TESPA1, TEX2, TFE3, TFG, TFPT, TGOLN2, THOC3, THOC7, THOP1, THTPA, THYN1, TIMM17A, TIMM17B, TIMM23, TIMMDC1, TLCD3B, TM9SF2, TM9SF4, TMBIM1, TMCC2, TMED10, TMED2, TMED3, TMED9, TMEFF2, TMEM126B, TMEM144, TMEM14A, TMEM14B, TMEM14C, TMEM151A, TMEM160, TMEM167A, TMEM178A, TMEM183A, TMEM184B, TMEM205, TMEM208, TMEM222, TMEM25, TMEM259, TMEM35A, TMEM50A, TMEM54, TMEM8B, TMEM9B, TMT1A, TMX4, TOMM22, TOMM34, TOMM40, TOMM5, TOMM6, TOMM70, TOP2B, TP53INP2, TPD52, TPD52L2, TPGS2, TPM4, TPP1, TPPP3, TRAP1, TRAPPC3, TRAPPC6B, TRIM23, TRIM28, TRIM41, TRIM44, TRIM8, TRIM9, TRPC4AP, TRUB2, TSC22D3, TSC22D4, TSPAN5, TSR3, TTC7B, TTYH2, TTYH3, TUBG1, TWF2, TXNL1, TXNL4A, U2AF2, UBA2, UBALD1, UBAP1, UBAP2L, UBE2D2, UBE2E1, UBE2E2, UBE2H, UBE2K, UBE2L3, UBE2L6, UBE2Q1, UBE2QL1, UBE2S, UBE2Z, UBL3, UBL4A, UBL7, UBQLN2, UBQLN4, UBXN1, UCHL5, UFM1, UNC5A, UQCC1, UQCRB, URM1, UROD, USE1, USP33, USP7, VAMP3, VAMP7, VAPA, VBP1, VCP, VEGFB, VGF, VMA22, VOPP1, VPS26B, VPS29, VPS39, VPS50, VPS53, VSTM2A, VSTM2B, WAC, WARS1, WASHC3, WASL, WBP11, WDR1, WDR45B, WDR47, WLS, WNK1, WTAP, XTBD1, YIPF3, YJEFN3, YKT6, YPEL4, ZBTB18, ZBTB4, ZBTB7A, ZC3H15, ZCRB1, ZER1, ZFAND1, ZFAND2A, ZFR, ZFTRAF1, ZFYVE21, ZMIZ2, ZNF207, ZNF25, ZNF32, ZNF385A, ZNF428, ZNF664, ZNHIT1, ZNHIT3, ZRANB2, ZYX
Column: gb-2014-15-3-r49-S10.xlsx-lev9-Gene
Caption: at a higher level of resolution, all of the expressed genes were divided into **10**  Additional file 10: Table S4hmC, mC, and modC levels on each strand of all individual genes  Click here for file

Genes (1346): A2M, AAMP, AARS1, ABAT, ABCA2, ABCF1, ABHD12, ABHD17A, ABI2, ABR, ACADVL, ACO2, ACOT7, ACP1, ACTB, ACTG1, ACTR1A, ACTR1B, ACTR2, ADAP1, ADD1, ADD3, ADGRB2, AGAP2, AGAP3, AGPAT1, AHCYL1, AHNAK, AHSA1, AIF1L, AK5, AKR1B1, AKT3, ALDH2, ALDOA, ALDOC, AMZ2, ANK2, ANKRD11, ANXA6, AP1S1, AP2A1, AP2B1, AP2M1, AP2S1, AP3S1, APBA2, APBB1, APLP1, APLP2, APMAP, APOD, APOE, APP, AQP4, ARF1, ARF3, ARF4, ARF5, ARHGDIA, ARHGDIG, ARHGEF25, ARHGEF4, ARHGEF9, ARL2, ARL6IP1, ARL6IP4, ARL6IP5, ARL8A, ARL8B, ARLN, ARNT2, ARPC1A, ARPC2, ARPC3, ARPC4, ARPC5L, ARPP19, ARPP21, ASPNAT, ASS1, ASTN1, ATCAY, ATL1, ATN1, ATP13A2, ATP1A1, ATP1A2, ATP1A3, ATP1B1, ATP1B2, ATP2A2, ATP2B1, ATP2B2, ATP5F1A, ATP5F1B, ATP5F1C, ATP5F1D, ATP5F1E, ATP5MC1, ATP5MC2, ATP5MC3, ATP5MF, ATP5MG, ATP5MJ, ATP5MK, ATP5PB, ATP5PD, ATP5PF, ATP5PO, ATP6AP1, ATP6AP2, ATP6V0A1, ATP6V0B, ATP6V0C, ATP6V0D1, ATP6V0E2, ATP6V1A, ATP6V1B2, ATP6V1C1, ATP6V1D, ATP6V1E1, ATP6V1F, ATP6V1H, ATP9A, ATPAF1, ATXN10, ATXN1L, ATXN7L3, ATXN7L3B, AZIN1, B2M, B3GAT1, BAALC, BABAM1, BACC1, BAD, BAG6, BAIAP2, BANF1, BAP1, BASP1, BBLN, BCAN, BCAP31, BCL2L2, BEX4, BEX5, BIN1, BLCAP, BLOC1S1, BMERB1, BNIP3, BNIP3L, BRK1, BRSK1, BSCL2, BSG, BTBD2, BTF3, C19orf53, C1orf115, C1orf216, C6orf136, CA11, CABP1, CACNB1, CACNB3, CACNG7, CADM3, CADM4, CALM1, CALM2, CALM3, CALR, CALY, CAMK2A, CAMK2B, CAMK2D, CAMK2G, CAMK2N1, CAMKK1, CAMKK2, CAMKV, CAMTA1, CAMTA2, CANX, CAP1, CAP2, CAPNS1, CAPRIN1, CAPZB, CBR1, CBX1, CBX6, CBX7, CCDC124, CCDC92, CCK, CCM2, CCNI, CCT2, CCT3, CCT7, CCT8, CD200, CD63, CD74, CD81, CD99L2, CDC37, CDC42, CDC50A, CDIP1, CDIPT, CDK16, CDK2AP1, CDK5R1, CDK5R2, CELF4, CELF5, CEND1, CERS1, CFAP36, CFL1, CHCHD10, CHCHD2, CHGA, CHGB, CHL1, CHLSN, CHMP2A, CHMP4B, CHN1, CIAO2B, CIRBP, CKB, CLASP2, CLDND1, CLIP2, CLIP3, CLPTM1, CLSTN1, CLSTN3, CLTA, CLTB, CLTC, CMAS, CMPK1, CNBP, CNIH2, CNN3, CNP, CNRIP1, CNTNAP1, COPE, COPRS, COPS6, COPS7A, COPS8, COPS9, CORO2B, COX17, COX4I1, COX5A, COX5B, COX6A1, COX6B1, COX6C, COX7A2, COX7A2L, COX7B, COX7C, COXFA4, CPE, CPLX1, CPLX2, CRIP2, CRMP1, CRYAB, CRYM, CS, CSDE1, CSPG5, CSRP1, CST3, CSTB, CTBP1, CTNNA1, CTNNA2, CTNNB1, CTNND2, CTSB, CTSD, CTSF, CUEDC2, CX3CL1, CXCL14, CYC1, CYFIP2, CYP46A1, CYRIA, DACT3, DAD1, DAZAP2, DBI, DBNDD1, DBNDD2, DCAF6, DCAF8, DCLK1, DCTN1, DCTN2, DCTN3, DDAH1, DDB1, DDN, DDX1, DDX24, DDX5, DEAF1, DGKZ, DHCR24, DIRAS1, DIRAS2, DKK3, DLG4, DLGAP1, DLGAP4, DMTN, DNAJA1, DNAJA4, DNAJB2, DNAJB6, DNAJC5, DNAJC6, DNAJC7, DNAJC8, DNER, DNM1, DOC2A, DPP6, DPYSL2, DRAP1, DSTN, DTNA, DTX3, DUSP3, DYNC1H1, DYNC1I1, DYNC1LI2, DYNLL1, DYNLL2, DYNLRB1, EBNA1BP2, ECHS1, EDF1, EEF1A1, EEF1A2, EEF1B2, EEF1G, EEF2, EFHD1, EFHD2, EHD3, EHMT2, EID1, EIF1, EIF1B, EIF3C, EIF3CL, EIF3E, EIF3F, EIF3G, EIF3H, EIF3I, EIF3K, EIF3L, EIF4A1, EIF4A2, EIF4G2, EIF4H, EIF5, EIF5A, ELMO1, ELOB, EMC10, EMC4, ENC1, ENO1, ENO2, ENOPH1, ENPP2, ENSA, ENTPD6, EPB41L1, EPB41L3, EPDR1, EPHB6, EPN1, EPS15, ERGIC3, ERH, ERI3, ERMN, ETFB, EVL, FABP3, FABP7, FAIM2, FAM107A, FAM131A, FAM131B, FAM162A, FAM168B, FAM219A, FAM32A, FAM3C, FARSA, FBXL16, FBXO2, FBXO44, FBXW7, FDFT1, FEZ1, FGF13, FGFR3, FHL1, FIBP, FIS1, FKBP1A, FKBP2, FKBP3, FKBP8, FLOT2, FNDC4, FSCN1, FTH1, FXYD1, FXYD6, FXYD7, G3BP2, GABARAP, GABARAPL1, GABARAPL2, GABBR2, GABRA1, GABRD, GABRG2, GAD1, GALNT17, GALNT9, GAP43, GAPDH, GAS7, GATD3, GATM, GDI1, GDI2, GET3, GFAP, GGCT, GHITM, GIPC1, GIT1, GJA1, GLO1, GLS, GLUD1, GLUL, GNAI2, GNAO1, GNAS, GNB1, GNB2, GNPTG, GOLM1, GOT1, GOT2, GPI, GPM6A, GPM6B, GPR162, GPRASP1, GPRC5B, GPX4, GRB2, GRHPR, GRIA2, GRIN1, GRIN2A, GRINA, GRK2, GSK3A, GSN, GSTO1, GSTP1, GTF2I, GUCY1B1, GUK1, H1-0, H2AZ2, H3-3A, HABP4, HACD3, HADHB, HAGH, HAX1, HCN2, HDGF, HDGFL3, HDLBP, HIGD1A, HINT1, HK1, HLA-F, HMGB1, HMGCS1, HMGN2, HMOX2, HNRNPA1, HNRNPA2B1, HNRNPC, HNRNPDL, HNRNPK, HNRNPL, HNRNPUL2, HOPX, HPCA, HPCAL1, HPCAL4, HPRT1, HS6ST1, HSBP1, HSP90AA1, HSP90AB1, HSP90B1, HSPA12A, HSPA1A, HSPA5, HSPA8, HSPA9, HSPB8, HSPD1, HSPE1, HSPH1, HTRA1, ID2, IDH3A, IDH3B, IDI1, IDS, IFI6, IGFBP7, IGSF8, ILRUN, INA, INF2, INPP5F, IQSEC1, IQSEC3, ISCU, ITFG1, ITGB1BP1, ITM2B, ITM2C, ITPK1, JPH3, JPH4, KALRN, KCNAB2, KCNIP2, KCNIP4, KCNJ4, KCNJ9, KCNQ2, KIAA0513, KIAA1191, KIF1A, KIF1B, KIF3C, KIF5A, KIF5C, KIFAP3, KIFC2, KLC1, KLC2, KLHDC3, L1CAM, LAMP1, LAMP2, LAMTOR1, LAMTOR4, LAMTOR5, LANCL1, LARP6, LDHA, LDHB, LGALS1, LGI3, LIMK1, LINGO1, LMO3, LMO4, LPCAT4, LRRC4B, LTAP1, LY6E, LY6H, LYNX1, MACROH2A1, MAG, MAGED1, MAGED2, MAL, MAL2, MAP1A, MAP1B, MAP1LC3B, MAP2, MAP2K1, MAP2K2, MAP2K4, MAP3K10, MAP4, MAP7D1, MAPK1, MAPK10, MAPK3, MAPK8IP1, MAPK8IP2, MAPK8IP3, MAPK9, MAPRE2, MAPRE3, MARCKSL1, MAST4, MATR3, MAX, MAZ, MBP, MCRIP1, MDH1, MDH2, MED10, MEF2C, MFN2, MGLL, MGST3, MICAL2, MLC1, MLF2, MLLT11, MOAP1, MOCS2, MORF4L1, MORF4L2, MRFAP1, MRFAP1L1, MRPL20, MRPL28, MRPL33, MRPS21, MTCH1, MTSS2, MTURN, MXRA7, MYL12B, MYL6, MYL6B, MYO5A, MZT2A, MZT2B, NACA, NAP1L1, NAP1L2, NAP1L3, NAP1L4, NAPA, NAPB, NARS1, NAXE, NBL1, NCALD, NCAM1, NCAN, NCDN, NCKAP1, NCS1, NDFIP1, NDRG1, NDRG2, NDRG3, NDRG4, NDUFA1, NDUFA11, NDUFA12, NDUFA13, NDUFA3, NDUFA5, NDUFA6, NDUFA8, NDUFAB1, NDUFB1, NDUFB10, NDUFB2, NDUFB3, NDUFB4, NDUFB5, NDUFB6, NDUFB7, NDUFB8, NDUFB9, NDUFC1, NDUFS2, NDUFS3, NDUFS4, NDUFS5, NDUFS6, NDUFS7, NDUFS8, NDUFV1, NDUFV2, NECAB2, NECAP1, NECTIN1, NEDD8, NEFH, NEFL, NEFM, NELL2, NENF, NFE2L1, NGEF, NGRN, NHP2, NIPSNAP1, NME1, NME2, NMNAT2, NNAT, NOMO2, NOP53, NOVA1, NPDC1, NPM1, NPTN, NPTX1, NPTXR, NPY, NRCAM, NREP, NRGN, NRN1, NRSN1, NRSN2, NRXN1, NRXN2, NSG2, NSMF, NTRK2, NUCB1, NUCKS1, NUCLEOLIN, NUDC, NUDCD3, NUDT4, OAT, OAZ1, OAZ2, OCIAD1, OLFM1, OLFM2, OMG, OPTN, OSBPL1A, OTUB1, OXCT1, OXR1, P4HB, PABPC1, PACSIN1, PAFAH1B1, PAIP2, PAK1, PALM, PAQR6, PARK7, PCBP2, PCDHGC3, PCGF5, PCMT1, PCNP, PCP4, PCSK1N, PDCD6, PDE2A, PDE4DIP, PDHB, PDK3, PDXP, PDZD4, PEA15, PEBP1, PFDN1, PFDN2, PFDN5, PFKM, PFKP, PFN1, PFN2, PGAM1, PGK1, PGRMC1, PHACTR3, PHB2, PHYHIP, PHYHIPL, PI4KA, PIANP, PIGY, PIK3R1, PIN1, PINK1, PIP4K2B, PIP5K1C, PITHD1, PITPNA, PJA2, PKIG, PKM, PLD3, PLEKHB1, PLEKHB2, PLEKHM2, PLLP, PLP1, PLXNA4, PMP2, PMP22, PNCK, PNMA1, PNMA2, PNMA8A, PNMA8B, POLR2E, POLR2K, PON2, PPA1, PPIA, PPIB, PPME1, PPP1R10, PPP1R12C, PPP1R16B, PPP1R1B, PPP1R7, PPP1R9B, PPP2CA, PPP2CB, PPP2R1A, PPP2R2B, PPP2R2C, PPP2R5B, PPP2R5C, PPP3CA, PPP3CB, PPP3R1, PPT1, PRAF2, PRDX1, PRDX2, PRDX3, PRDX5, PRDX6, PREPL, PRKACA, PRKACB, PRKAR1A, PRKAR1B, PRKCB, PRKCZ, PRNP, PRPF19, PRR13, PRRC2A, PRRT2, PRXL2A, PSAP, PSAT1, PSD, PSIP1, PSMA4, PSMA6, PSMA7, PSMB1, PSMB3, PSMB4, PSMB5, PSMB6, PSMB7, PSMC1, PSMC3, PSMC5, PSMD2, PSMD4, PSMD8, PTGDS, PTGES3, PTK2B, PTMS, PTN, PTOV1, PTP4A2, PTPA, PTPN11, PTPRA, PTPRN, PTPRN2, PUF60, PYGB, QDPR, RAB11B, RAB15, RAB1A, RAB1B, RAB2A, RAB31, RAB3A, RAB40B, RAB5B, RAB5C, RAB6A, RAB6B, RAB7A, RABAC1, RABL6, RAC1, RACK1, RAD21, RAD23A, RALB, RAN, RANGAP1, RAP1GAP, RAPGEF4, RBFOX1, RBFOX3, RBX1, RCAN2, RDH11, REEP2, REEP5, RETREG2, RGS4, RGS5, RHBDD2, RHEB, RHOA, RHOB, RIMS3, RING1, RNASEK, RNF11, RNF157, RNF167, RNF187, RNF220, RNPS1, ROGDI, RPH3A, RPL10, RPL10A, RPL11, RPL12, RPL13, RPL13A, RPL14, RPL15, RPL17, RPL18, RPL18A, RPL19, RPL21, RPL22, RPL23, RPL23A, RPL24, RPL26, RPL27, RPL28, RPL29, RPL3, RPL30, RPL31, RPL32, RPL34, RPL35, RPL35A, RPL36A, RPL37, RPL37A, RPL38, RPL39, RPL4, RPL5, RPL6, RPL7, RPL7A, RPL8, RPL9, RPLP0, RPLP1, RPLP2, RPS10, RPS11, RPS12, RPS13, RPS14, RPS15, RPS15A, RPS16, RPS19, RPS19BP1, RPS2, RPS23, RPS24, RPS25, RPS26, RPS27A, RPS29, RPS3, RPS3A, RPS4X, RPS5, RPS6, RPS7, RPS8, RPS9, RPSA, RTF2, RTN1, RTN2, RTN3, RTN4, RUFY3, RUNDC3A, RUSC1, S100A1, S100A13, S100B, SAE1, SAP18, SARAF, SAT1, SBDS, SCAMP5, SCARB2, SCD, SCD5, SCG2, SCG3, SCG5, SCN1B, SCN3B, SCOC, SCRG1, SCRN1, SDC3, SDCBP, SDHA, SDHB, SEC11C, SELENOH, SELENOM, SELENOW, SEMA6B, SEPTIN3, SEPTIN4, SEPTIN5, SEPTIN7, SEPTIN8, SERF2, SERINC1, SERINC3, SERP2, SERPINE2, SERPINF1, SERPINI1, SET, SETD3, SEZ6L2, SF3B2, SFXN5, SGSM2, SH3GL2, SH3GLB2, SHISA4, SIRPA, SIRT2, SKIC2, SKP1, SLC12A5, SLC17A7, SLC1A2, SLC1A3, SLC22A17, SLC25A22, SLC25A23, SLC25A3, SLC25A5, SLC3A2, SLC6A1, SLC6A17, SLIRP, SMAP2, SMARCC2, SMARCD3, SMS, SNAP25, SNAP91, SNCA, SNCB, SNCG, SNN, SNPH, SNRNP25, SNRPD2, SNRPN, SNTA1, SNU13, SNURF, SNX10, SNX17, SNX3, SOD1, SOD2, SORT1, SPAG7, SPARC, SPARCL1, SPCS1, SPIN1, SPINT2, SPOCK1, SPOCK2, SPP1, SPRYD3, SPTAN1, SPTBN1, SPTBN2, SPTLC1, SQSTM1, SREBF2, SRI, SRP14, SRP9, SRPK2, SRSF5, SSB, SSBP3, SSR2, SSU72, ST13, ST6GALNAC6, STARD7, STIP1, STK25, STMN1, STMN2, STMN3, STMN4, STRAP, STUB1, STX1A, STX1B, STXBP1, SUB1, SUCLA2, SULT4A1, SUMO1, SUMO2, SUMO3, SV2A, SVOP, SYN1, SYN2, SYNGR1, SYNGR3, SYNPO, SYP, SYT1, SYT11, SYT13, SYT4, SYT5, SYTL2, TAF9, TAGLN3, TAP2, TBCA, TBCB, TCEAL2, TCEAL3, TCEAL4, TCEAL5, TCEAL7, TCF25, TCP1, TECR, TERF2IP, TF, THRA, THY1, TIMP2, TKT, TLE5, TM2D3, TMA7, TMBIM6, TMEM130, TMEM132A, TMEM151B, TMEM219, TMEM230, TMEM258, TMEM59, TMEM59L, TMEM9, TMOD2, TMSB4X, TMX2, TNIK, TNK2, TNPO2, TOLLIP, TOM1L2, TOMM20, TOMM7, TPI1, TPM1, TPM3, TPPP, TPRG1L, TPT1, TRAPPC2L, TRIM2, TRIM37, TRIR, TSC22D1, TSPAN13, TSPAN3, TSPAN7, TSPOAP1, TSPYL1, TSPYL2, TSPYL4, TSR2, TTC1, TTC3, TTC9B, TTYH1, TUBA1A, TUBA1B, TUBA1C, TUBA4A, TUBB2A, TUBB2B, TUBB3, TUBB4A, TUBB4B, TUBG2, TUFM, TUSC2, TXN, TXN2, TYRO3, UBA1, UBA52, UBE2D3, UBE2E3, UBE2M, UBE2N, UBE2V1, UBE2V2, UBL5, UBQLN1, UBXN6, UCHL1, UFC1, UGP2, UNC13A, UQCR10, UQCR11, UQCRC1, UQCRC2, UQCRFS1, UQCRH, UQCRQ, UROS, USF2, USP11, USP22, USP5, VAMP1, VAMP2, VDAC1, VDAC2, VDAC3, VIM, VPS28, VPS35, VPS4A, VSNL1, VSTM2L, VTI1B, VXN, WASF1, WASF3, WASHC1, WBP1, WBP2, WDR13, WDR82, WSB2, XRCC5, XRCC6, YARS1, YBX1, YPEL3, YPEL5, YWHAB, YWHAE, YWHAG, YWHAH, YWHAQ, YWHAZ, ZC3H7B, ZCCHC17, ZEB2, ZFAND5, ZMAT2, ZMYND11, ZNF358, ZNF365, ZSCAN18
Column: gb-2014-15-3-r49-S10.xlsx-lev10-Gene
Caption: at a higher level of resolution, all of the expressed genes were divided into **10**  Additional file 10: Table S4hmC, mC, and modC levels on each strand of all individual genes  Click here for file

Paper: PMC4053808 (part 5 of 5)
